Paper: PMC12285007 (part 2 of 2)
Source: Rummagene, which extracts columns of genes from supplementary tables. Genes are given as human symbols even where the study used another organism, and not in the table's order.

Column: 10020_2025_1323_MOESM2_ESM.xlsx-Table_S8-Unnamed_9
Genes (280): ITGA3, EXD3, LRRC32, UNC13D, BTBD2, PKD1, CIMAP1B, TESK1, MAP3K11, NECTIN2, DTX1, CDKN1A, LRP3, MLXIPL, RASSF2, LAG3, ZFP41, ARHGEF15, ALDH16A1, NXNL1, ITGA2B, FKBP4, KLC1, HLA-E, HPS1, PTCHD3, UPP1, VAV3, SKIC2, GDPD5, RNF122, CRTC2, PHLDB1, FZR1, JUND, CLCN5, GPR3, DUSP5, SHC1, INTS3, S100A13, PGGHG, TAMALIN, PER1, PXN, SHKBP1, ASXL1, GFOD2, POMZP3, ZDHHC18, APOL1, CASKIN2, MRGBP, TRIM66, RASGEF1B, MYL3, FES, ATAT1, ABCA7, RBM10, DIPK2B, SMPD4, ZKSCAN2, ARHGEF10, BAIAP2, FUT1, PRRT4, SUSD5, TCIRG1, MOV10, SH2D2A, TSPYL2, ZNF579, SSUH2, PLEKHG2, SIPA1L2, LTB4R, RASSF1, FHIP2B, CNOT3, CSNK1E, DYSF, TAPBP, GABBR1, CYTH1, SUN2, TMEM74B, RALGDS, POLE, DCST2, GIT1, DNAH1, SH3GL1, MOB3C, LRFN3, IL4R, STARD3, INF2, CPNE5, FAM107A, RAPGEF3, PAF1, ARID5A, CSF3, POU2F1, CPLX1, CDH24, HEXD, TFEB, TBCD, TNFRSF1B, IVNS1ABP, CCSER1, MLPH, PML, HAPLN3, FAM110D, NCOR2, OAZ3, THADA, USP36, ZNF660, SZT2, ATG4B, DIS3L2, HAAO, IRS2, CX3CL1, NNMT, SORBS3, STX5, CCDC9, CTSW, PLCXD3, RASIP1, MLXIP, ZNF713, ODAD4, FAM53C, NAIP, NFATC4, FBXW4, DAGLB, FBXO31, KCNK7, TMDD1, MIDN, INO80E, SCNN1B, D2HGDH, PARP10, KRABD1, FAAH, BIN3, JAM2, ARRDC1, ARRDC2, CLASRP, MROH1, KCNJ14, CADPS2, TAP2, TRIM73, CYP2A6, ITPKC, AGRN, INPP5D, PPP1R15A, TNFRSF10C, GPR4, KLF16, TTC21A, DNAJB1, ANO2, PTMS, AAK1, SPATA2L, SUPT5H, MAFF, RCAN2, SHC2, NASP, CLDN5, SCARB1, ZNF496, ASIC3, SEC16A, ATP13A1, EHBP1L1, ZNF473, VPS37B, SMTN, DENND1A, BAZ2A, NRIP3, SLCO4A1, TBC1D30, GMPR, GLIS1, CA5B, FAM193B, PRX, PPP1R12C, CDA, LEMD2, S100A16, PLXNB1, ZNF394, WASF2, TSPAN4, ENO2, SLC16A3, RBM15, C19orf44, ZBTB17, TNFRSF10A, MYH14, SLC2A3, HDAC5, TTC38, SNTG2, BGN, TRIM38, ADAMTS10, MGAT5, EVA1C, SEMA6B, LRP10, SAFB2, TMTC2, CELF1, TMEM106A, NXPE3, IGLON5, ENTPD6, TCF25, NLRP1, PDCD4, TCN2, QSOX1, UBE2Z, GAA, SH3TC1, GSDMD, CCR5, TRPV2, ITGA5, PIDD1, ZMIZ2, MVD, ADGRG1, FCHSD1, DHCR24, PIK3R3, SNRNP70, CFAP410, TNK2, DDB2, MYO9B, PC, PLK3, SLC35H1, IRF7, ANKRD11, GAK, F2RL3, OGFR, TBC1D10B, TCF7L1, ECE1, VWCE, AQP3, PLVAP, ACKR1, PHF1, RAD54L2, CABIN1, EXTL3, PLA2G4C, KRT7

Column: 10020_2025_1323_MOESM2_ESM.xlsx-Table_S8-Unnamed_10
Genes (280): CRTC2, TESK1, HLA-E, ARRDC2, RNF122, KLF16, TCN2, GMPR, ARRDC1, ZKSCAN2, PIDD1, TNK2, SMPD4, EXTL3, SMTN, FAM193B, IGLON5, POMZP3, PLEKHG2, PLXNB1, SCARB1, UBE2Z, S100A16, TBC1D10B, LEMD2, RASIP1, ZBTB17, BTBD2, PARP10, VAV3, DIPK2B, GABBR1, THADA, MLXIP, ZFP41, STARD3, IL4R, MROH1, PLCXD3, ATP13A1, ZNF579, VWCE, NAIP, FAAH, ANO2, MYL3, TTC38, CSNK1E, SAFB2, AGRN, GDPD5, CDA, HEXD, CIMAP1B, PPP1R12C, DUSP5, HAPLN3, TMEM74B, SEMA6B, MOB3C, ALDH16A1, KCNJ14, ATG4B, D2HGDH, USP36, JAM2, BIN3, DDB2, PRX, CCSER1, POU2F1, PML, GAA, PTCHD3, CELF1, RBM15, GSDMD, UNC13D, TMEM106A, TBCD, ENO2, ASXL1, CSF3, SCNN1B, SHC2, PLK3, QSOX1, GPR3, CPNE5, SSUH2, TBC1D30, CCDC9, ABCA7, ANKRD11, UPP1, TMTC2, TCF7L1, SORBS3, AQP3, INO80E, NCOR2, TAPBP, PIK3R3, ITGA3, DYSF, SNTG2, ITGA5, LAG3, GIT1, FAM110D, STX5, DAGLB, SHC1, RAPGEF3, NNMT, LRP10, NBL1, IRS2, ZMIZ2, ZNF713, OAZ3, SNRNP70, CTSW, MLXIPL, CASKIN2, CDH24, PER1, ACKR1, CPLX1, INTS3, DNAH1, TNFRSF10C, CCR5, FBXW4, CYTH1, TAP2, LRFN3, C19orf44, PC, FES, LRRC32, AAK1, APOL1, CDKN1A, ADGRG1, CYP2A6, PDCD4, TCIRG1, ZNF473, TRIM66, CX3CL1, GFOD2, ADAMTS10, KRT7, CABIN1, CFAP410, DTX1, ITPKC, BAZ2A, VPS37B, INF2, SIPA1L2, TRIM38, MOV10, DCST2, FHIP2B, KCNK7, NXPE3, RASGEF1B, FBXO31, PHLDB1, SH3GL1, RAD54L2, PLA2G4C, SPATA2L, SUPT5H, RALGDS, TTC21A, DHCR24, PGGHG, TNFRSF1B, TAMALIN, ZDHHC18, SLC35H1, S100A13, LTB4R, PPP1R15A, IRF7, GAK, MAFF, TFEB, PLVAP, HDAC5, CLDN5, SEC16A, EHBP1L1, MLPH, SH3TC1, BAIAP2, KLC1, DIS3L2, ZNF394, PAF1, SLCO4A1, FKBP4, ARHGEF10, FCHSD1, CNOT3, MVD, TSPAN4, TSPYL2, RASSF2, NXNL1, CLASRP, HPS1, ARHGEF15, ECE1, POLE, ITGA2B, NECTIN2, NFATC4, SUN2, ZNF496, GPR4, INPP5D, NRIP3, BGN, SKIC2, EXD3, TNFRSF10A, MIDN, SUSD5, PHF1, ARID5A, PXN, ASIC3, TCF25, PRRT4, CA5B, SLC2A3, CLCN5, FAM53C, ZNF660, TRPV2, KRABD1, NASP, DENND1A, ODAD4, TRIM73, HAAO, SHKBP1, GLIS1, MAP3K11, CADPS2, WASF2, DNAJB1, FUT1, ENTPD6, SLC16A3, ATAT1, PKD1, FZR1, EVA1C, MGAT5, RCAN2, MRGBP, IVNS1ABP, RBM10, MYO9B, MYH14, LRP3, FAM107A, F2RL3, RASSF1, JUND, PTMS, SZT2, NLRP1, SH2D2A, OGFR

Column: 10020_2025_1323_MOESM2_ESM.xlsx-Table_S9-Supplementary_Table_S9_Differentially_expressed_genes_DEGs_in_renal_sinus_adipose_tissue_RSAT_from_overweight_vs_normal-weight_subjects
Genes (733): STEAP4, BRWD1, SMIM30, SLC25A40, FAIM, ZNF443, PDGFC, PDCL, RNF26, XPO1, EEFSEC, XPC, CTNS, THAP5, C17orf58, STAM2, YIPF5, CHL1, MAP3K4, TMEM255A, ZNF680, C4orf46, RAB3GAP1, POLK, TWF1, ROBO2, GNE, MRPS31, PIK3CB, TLR4, MTBP, COQ2, AARS1, OMA1, NR3C1, PDPK1, IARS2, CNEP1R1, PYROXD1, TSEN15, MFF, HPF1, ZNF148, MANEA, MICU3, SYPL1, VPS52, DHFR2, CASD1, RPRD2, PCMTD1, SPRR2F, PAN2, SCOC, ASB8, PTEN, SLC16A7, STAMBP, FMO2, ERCC3, ADAT2, GCSH, SOX5, PTPDC1, REPIN1, HLF, ZNF397, IMPACT, TM9SF4, DHX32, SERTAD4, ZNF599, UBR2, SLC35A3, CIAO2A, SLC46A3, COL3A1, DHRS1, LRRC17, PARP3, CPT2, AMOT, FAT1, MAP2K4, C18orf54, TTC5, KCP, ZHX1, MMAA, BCS1L, GPBP1L1, SLC1A7, ABCA9, SKA2, ABCD3, DOP1A, FMO1, SNUPN, ALG6, VAMP7, TRMT5, TRIP11, MIA3, LRRC58, DYNC2LI1, RAB5B, IDH1, PPIL3, EFCAB14, SESTD1, TCEANC2, VPS36, ZNF449, PRIMPOL, ANKMY2, BCKDHB, MAGEE1, NT5DC1, CDH6, RNF144A, QNG1, ZFAND1, ACADSB, TNN, TMEM69, BLTP3A, FBXL2, MAEA, PHC3, PAQR3, ALAD, PDGFRL, VAMP4, MARK1, ZNF664, TMTC3, FAM161A, AGTR1, TRAPPC8, EMC2, TRIQK, ALDH1L2, OXR1, HGSNAT, PLCL1, HADHB, NDUFS1, LRPPRC, TLR5, OTUD7A, SMG8, ATP23, DUSP19, CEP44, HSD17B4, APCDD1, THRA, NHLRC2, PXMP4, ZNF827, BMPR1A, COCH, PREPL, RBM12B, RP2, PDE3B, CARF, SLC71A2, PIEZO2, CEP162, ERCC6L2, CCNG2, ZNF239, TMEM161B, HERC4, KATNBL1, POLI, ERI2, HLCS, EXD2, FOXN2, PIP4P2, POT1, CTBS, ANGPTL1, ANTXR2, YIPF4, PDK1, CYP26B1, YIPF6, MON2, CASP2, WDR31, SPTLC1, KCNIP2, FAM13A, LDAH, LMBRD2, COL5A1, ZDHHC21, ACADM, HEATR6, ARHGAP12, CRYZ, FBXL8, FBN1, PIK3R4, POLR3F, RAB28, TMEM267, EXOC1, CCDC152, DIPK1A, MAPK14, FCHO2, TXNDC16, EXOC6B, KL, ZNF19, CHURC1, WNT5A, GATB, WDR35, KANTR, KLHL31, KIF13A, MACIR, LGALS4, C1orf74, TTC34, CFL2, CIAO1, KLHDC2, ELP6, ACVR1, PPP1R21, TRAPPC6B, IFT52, RNASEH2B, SGPP1, SFRP1, HSD17B12, NR1D1, MTX2, SUOX, PIGL, AP3S1, TXNRD3, RGS5, RPAP1, JRKL, POSTN, VRK2, TRIM2, ENPP3, PTPN21, RGMA, IFFO1, COLEC12, ZNF530, ZNF17, KRCC1, SOX9, ABCA4, ZFYVE9, GTF3C3, ATF7, SEC63, ETFRF1, NBN, STX7, DDHD2, ATG4C, ORMDL1, UMAD1, C8orf34, PHF3, TUG1, WDSUB1, MTARC2, THRSP, PEX26, TBC1D12, GLI2, CTTNBP2, EVA1A, EHHADH, MINDY3, GRK3, DPF3, RFX7, ZNF236, RMDN1, CUL7, CDC23, TECTA, HIBADH, KAT14, CHMP3, CILP, SENP8, ELP4, COL15A1, ACADL, NHLRC3, ZMYM4, EID1, APC, SPIN3, TRHDE, MAF, PRDX3, PDCD6IP, SDHD, WDR76, IGSF10, DIS3L, BTBD8, PPIP5K2, AKAP11, MMS22L, FIGN, SMC6, NUDT12, ASF1A, ZKSCAN8, UCP2, LACTB2, STXBP1, PTGR1, TYW3, DLD, ICA1L, EIF2B1, OSBPL1A, GSDME, FUBP3, DRC9, MAP7D3, MS4A4E, ZNF91, KLHL20, TMEM117, ZNF83, ZNF311, ANKRD13C, SNX6, NCOA4, CTPS2, VIRMA, SH3YL1, TBCK, WDR48, MIS18BP1, PSMD9, ZNF678, RORB, GET4, ORC3, RSPO3, TAB1, VEGFD, SCAMP1, GMCL1, KLLN, SNX18, CD164, NDUFA5, ZNF391, NADK2, TMEM79, INSIG2, TUBGCP5, KATNB1, TUBG2, UBA5, TIMM21, GLT8D2, TRAPPC13, NCK1, C5orf24, ZBTB26, ZNF174, MED28, SELENOP, TMEM209, DDX43, ENOSF1, BBS10, RAB18, HIBCH, MRE11, MCM9, FSAF1, DARS2, TRMT61B, ZXDA, RHOQ, CD302, GYPE, ANXA6, TBCEL, MBIP, UBA2, DOCK11, ZNF302, CPNE3, ABHD10, CNOT10, RANBP9, UNC50, ZBTB37, ORC2, COL24A1, SIRT1, ARMC2, ACTMAP, SGCB, DNAAF10, ACOT1, INVS, AKAP7, ABCC9, UEVLD, KLHL12, ADAMTS16, MN1, TAF2, GPATCH8, CIART, RHOBTB3, ZNF514, MRPS27, CCDC88A, MRI1, NSMCE3, PDZRN3, POLR3B, NAE1, SNX16, SFRP2, PRKAR2B, PRKAA2, C1orf115, GNAI1, OCIAD1, TBC1D14, GASK1A, MRPS14, POC1B, PAIP1, PCYOX1, LY6G5C, TC2N, MSH2, TMEM144, GANC, SORBS1, AP3B1, SLC30A5, DCAKD, KAT7, ZMYM1, RMND1, P2RY1, ZSWIM5, GTF2A1, ACBD5, MNAT1, SENP7, UQCC1, CLPX, BTC, GNB3, LANCL1, TCAF1, MTM1, PTCH2, AAAS, COG5, DAG1, BIVM, B4GALT6, NUP37, ERLEC1, ICE2, NARS1, ABCA10, DCTN6, FBXW2, CHCHD3, KCNA2, ARHGAP5, HBS1L, FAAP24, DCK, APBA1, STON2, NIPSNAP3A, COQ9, SC5D, SLC30A9, CEP97, IRAK1BP1, ACTR6, FKBP15, SNTB1, GFM2, SPICE1, GOLGA5, STPG1, PRSS27, FUT8, ARHGAP42, TPX2, TMEM60, GALNT11, BAG4, COPS7B, EXTL2, ATE1, FBXO15, UPB1, USO1, ATOSA, MAGEH1, VPS35, ELOVL6, EXOC2, BOLA3, GFM1, MFAP5, NUP205, EPM2AIP1, RNF135, RRM1, SAP130, CMSS1, RNF180, FNDC5, RHBDD1, PYGO1, PCDHB15, NID2, M1AP, TMEM254, SRBD1, MCFD2, TBC1D9B, RO60, DLAT, ZNF519, RAP1GDS1, GPX7, MCM8, NDUFAF7, TTLL7, MYEF2, SUCLA2, TTC14, DYNC2H1, ARMC1, AGK, BBS4, MRPL44, NR2C1, REEP3, ARHGAP20, ZNF512, PLA2G12A, PBX1, MINDY2, STRADB, ECM2, SEPTIN2, LIPA, ZNF268, ZYG11B, KYAT3, DORIP1, FBXO22, HINT3, TRNT1, TGDS, LGR4, PLA2G4A, ZZZ3, CKAP5, DPY19L1, ZNF254, EPHA3, SCP2, MMD, TRAPPC11, AP3M1, ZNF213, UNC13B, CCDC7, NUDT6, RECK, RCOR3, USP30, NPY5R, ARHGEF11, FKBP3, NUDT7, TCHP, DENND5B, CCDC18, PPA2, NCAPG2, CSAD, TSFM, CYB5B, ZNF493, COG1, ERAP1, MIX23, EGLN1, SLC25A46, EPS15, VIT, LRP1B, WDR5B, SLC24A3, ANGPT1, PJA2, GPR180, RAD21, DCUN1D1, PER3, SCO1, EBF2, KPNA5, ZBED1, FAM47E, ZNF141, DBP, TYW1, PRKCD, C2orf76, TMEM182, SH3GLB1, AP5M1, MPPE1, GAB1, CENPQ, ARHGEF6, RAB12, SLC25A21, KNOP1, SPIN1, PARN, SIRAL1, DMXL1, PDHX, PSMG2, TRMT11, MRPL19, METTL6, QKI, REST, ARL2BP, DNAJC13, NR3C2, RANBP3L, ENPEP, THUMPD3, PLIN1, NUDT13, MEIS1, APLF, GHR, POLDIP2, ITFG1, ZFP14, TRIM32, C21orf58, MYOC, EBAG9, CYP4F12, DPY19L2, PIK3C2A, MIPEP, ATP6V1H, ZNF175, FAM228A, TRRAP, GINS3, HLTF, SAXO6, PCDHGB6, ZNF559, PTGDR, ZNF704, UQCRC2, ACVR2A, FANCM, MEIS2, TTC31, EPRS1, NREP, ZBTB41, FAM120B, FNDC1, ACAP2, TENT2, AFG2B, MMUT, ST7, CENPO, CCPG1, SBF2, PLEKHG4, PECR, LARS2, PIGK, UNG, BICRAL, AK3, RBM45, COPS4, NPHP3, MAPK1, RNFT1, PRDM5, CS, TRIM23, PPIC, FECH, CCDC191, MTAP, TOR1AIP1

Column: 10020_2025_1323_MOESM2_ESM.xlsx-Table_S9-Unnamed_1
Genes (732): SPICE1, AFG2B, CNEP1R1, PDCD6IP, SNX18, MINDY3, ZNF311, SAXO6, EBF2, ZNF449, PHF3, HADHB, ADAMTS16, PCYOX1, RNF26, RPRD2, EXTL2, SGCB, UNC50, PJA2, EGLN1, NR3C1, MRE11, ALG6, TUBGCP5, CSAD, TMEM144, ACADSB, PDCL, SMC6, CYP26B1, STPG1, KLLN, NHLRC3, MEIS2, EID1, NIPSNAP3A, MAGEH1, KANTR, SCAMP1, NT5DC1, CEP44, LANCL1, HIBCH, PTGDR, AP3B1, ATE1, EPRS1, MTX2, EPHA3, DCAKD, AGK, SKA2, C5orf24, CENPQ, POT1, NBN, SOX9, ZNF239, DOCK11, ARHGEF11, RHBDD1, P2RY1, KIF13A, ZNF664, THUMPD3, GFM2, COCH, EPM2AIP1, TRMT11, FECH, CENPO, SNX6, MS4A4E, ACVR2A, DAG1, CTPS2, SYPL1, RNF144A, TRAPPC13, RNASEH2B, GCSH, KCP, FAM13A, VEGFD, ATG4C, MBIP, KLHL12, TNN, TENT2, UPB1, TMEM69, PIEZO2, ZNF704, TCHP, MTARC2, GNB3, IRAK1BP1, NAE1, ORC2, GATB, CYP4F12, LRPPRC, TCEANC2, UBA5, HINT3, TRIP11, HPF1, ERLEC1, MON2, DLD, ZXDA, MRPS31, FAT1, ITFG1, PIK3CB, YIPF6, DNAAF10, ST7, RAB5B, TXNRD3, AK3, VPS52, NID2, MIA3, RMND1, MAP2K4, COL15A1, CASP2, ZNF391, PDE3B, RAB12, SLC71A2, DARS2, DNAJC13, GFM1, ABCA4, BTBD8, WDR48, STEAP4, UNG, TRNT1, SMG8, POLK, ZMYM1, FUT8, WNT5A, SMIM30, C1orf115, SUCLA2, MAP3K4, SNUPN, RGS5, EXOC2, ZNF236, COQ9, RNF180, C8orf34, MMAA, NUP37, WDR5B, PXMP4, FOXN2, TBCEL, ERI2, PPP1R21, ENPP3, NUDT6, CS, ENOSF1, SORBS1, UMAD1, TXNDC16, MANEA, SENP8, NCAPG2, SEC63, VRK2, MARK1, BTC, LACTB2, ABCA10, GPR180, UQCC1, DENND5B, GNE, TTC14, BBS10, OXR1, RAB3GAP1, MMS22L, PCMTD1, HIBADH, NCK1, ACTR6, STAMBP, GPBP1L1, FAM161A, FKBP15, UCP2, JRKL, GET4, GHR, DUSP19, IARS2, MFAP5, LRRC58, GAB1, FKBP3, POSTN, STXBP1, TRIM23, TMEM117, TECTA, GTF3C3, AP3S1, KYAT3, FBXW2, PDZRN3, SLC30A5, IGSF10, TYW3, RPAP1, ZBTB37, BICRAL, TLR5, ANXA6, PYROXD1, FCHO2, PRKCD, CMSS1, MYEF2, HLTF, OMA1, GINS3, PDGFRL, KCNIP2, FBN1, SNX16, GPATCH8, DHX32, ZFAND1, CILP, ZMYM4, PIGK, DYNC2H1, ZDHHC21, YIPF5, M1AP, ZFP14, MINDY2, SRBD1, UQCRC2, MED28, ZNF827, TRIM32, TRMT61B, CPNE3, ZKSCAN8, PLEKHG4, CEP97, ORMDL1, ZNF148, C18orf54, TRAPPC11, SFRP2, MAF, PIGL, RBM45, TSEN15, ZBED1, RORB, APC, TLR4, WDR76, TBC1D14, TRHDE, IFFO1, ARMC2, C17orf58, NSMCE3, ZNF19, FBXO22, HSD17B4, POLR3B, RBM12B, ELOVL6, SCO1, PRKAA2, MN1, CTBS, CD302, THRA, ZNF512, TIMM21, VPS35, MRPL44, MACIR, PREPL, VPS36, RAD21, SDHD, CIART, BBS4, PRDX3, ALAD, ETFRF1, APLF, MAPK1, QKI, TYW1, XPO1, NREP, DDX43, TBC1D12, TRRAP, ABHD10, GALNT11, IMPACT, TRAPPC6B, MMD, ELP6, MMUT, ZNF599, TMEM182, DBP, ARHGAP5, PCDHGB6, COPS7B, CCPG1, PARP3, FNDC5, TMEM254, B4GALT6, ZNF443, MNAT1, PBX1, TBC1D9B, ZNF83, ZNF213, XPC, AARS1, SC5D, SPIN3, FBXL8, TMEM79, ANKRD13C, ABCC9, SLC25A40, GPX7, PARN, KRCC1, PTPN21, RAB28, USP30, IDH1, LMBRD2, METTL6, PIK3C2A, ENPEP, ZNF117, STX7, MICU3, LGALS4, AKAP11, TOR1AIP1, FAIM, VAMP4, SELENOP, ACAP2, CEP162, PDGFC, C1orf74, ERCC6L2, EMC2, ANKMY2, TRIM2, RNF135, COQ2, KNOP1, C4orf46, COLEC12, ERCC3, ZNF678, RCOR3, MRPS27, POC1B, DIS3L, NUDT13, CPT2, COPS4, CHMP3, ERAP1, FBXL2, ACTMAP, RANBP3L, CCDC152, STON2, OTUD7A, CCDC191, PAQR3, DCTN6, MRI1, MTM1, TMEM209, ZYG11B, ZNF175, MCM9, ZNF530, EXOC6B, RRM1, TMTC3, DCK, SLC30A9, ATOSA, PAN2, SBF2, TM9SF4, INVS, NR2C1, CHURC1, HSD17B12, ABCA9, ZHX1, NPY5R, NDUFA5, PRSS27, EPS15, PTGR1, THAP5, CTTNBP2, RSPO3, PTCH2, VAMP7, ADAT2, DRC9, SLC25A21, KCNA2, SLC1A7, PYGO1, CYB5B, ZNF254, NPHP3, ACADL, GMCL1, DORIP1, SLC24A3, ZSWIM5, KPNA5, IFT52, CUL7, FMO2, TTC31, ABCD3, INSIG2, ICA1L, PLIN1, GANC, FNDC1, FSAF1, GSDME, APCDD1, ATP23, GLI2, FBXO15, DMXL1, ARL2BP, ARHGAP42, SH3YL1, KAT14, GRK3, AKAP7, AGTR1, ACOT1, CIAO2A, THRSP, OCIAD1, TPX2, UNC13B, ARHGEF6, MSH2, VIRMA, FMO1, ARHGAP12, KL, ZNF268, MFF, PIK3R4, MCFD2, EEFSEC, COL5A1, FAM228A, BAG4, RHOBTB3, ASB8, SESTD1, SCP2, VIT, ATF7, ARMC1, RMDN1, ATP6V1H, MIX23, BCS1L, STAM2, EVA1A, KLHL31, GLT8D2, CD164, KATNBL1, EHHADH, ACBD5, PHC3, PPIC, SIRAL1, ANGPT1, TGDS, GOLGA5, NUDT7, SLC35A3, MIPEP, ANTXR2, MTAP, RNFT1, ZNF519, REST, LGR4, PLA2G12A, HLCS, TAB1, SPTLC1, KAT7, CCDC88A, RHOQ, EIF2B1, RFX7, ZBTB41, PSMG2, RECK, CCDC18, COL24A1, TUBG2, LARS2, TMEM60, NCOA4, PPIP5K2, PIP4P2, GNAI1, APBA1, CHL1, SPRR2F, TUG1, POLI, ASF1A, TSFM, CIAO1, GASK1A, SCOC, BOLA3, MTBP, SLC46A3, MIS18BP1, DPY19L2, C2orf76, ICE2, EFCAB14, UEVLD, AMOT, SIRT1, SAP130, WDR31, DYNC2LI1, NUDT12, DPF3, TRMT5, MPPE1, HBS1L, MEIS1, PDHX, ZNF302, POLDIP2, FANCM, DIPK1A, SENP7, PCDHB15, AP5M1, CCDC7, COL3A1, PECR, TC2N, KLHL20, ZNF141, SPIN1, ROBO2, FUBP3, WDSUB1, CDC23, STRADB, MAGEE1, TTC5, ECM2, CARF, CKAP5, SUOX, YIPF4, ZNF680, EXD2, PDPK1, NADK2, NR3C2, TRIQK, ARHGAP20, MAP7D3, CCNG2, ZNF397, PPA2, SNTB1, TRAPPC8, HLF, ZFYVE9, SGPP1, UBA2, LY6G5C, WDR35, QNG1, TTLL7, DDHD2, TCAF1, DLAT, PRIMPOL, EXOC1, TMEM255A, SLC16A7, LIPA, CFL2, PTEN, REEP3, DCUN1D1, PER3, RGMA, TMEM161B, SH3GLB1, SERTAD4, COG1, CTNS, ZNF559, LRRC17, NDUFAF7, AAAS, ANGPTL1, MAEA, ELP4, CHCHD3, FAM47E, HGSNAT, ZBTB26, ZNF514, CNOT10, TMEM267, OSBPL1A, ACADM, KLHDC2, PTPDC1, RAP1GDS1, ALDH1L2, LDAH, PSMD9, COG5, NR1D1, ZNF174, SFRP1, TWF1, ZNF91, LRP1B, POLR3F, PDK1, ZNF17, CRYZ, FIGN, PPIL3, ORC3, REPIN1, PRDM5, BMPR1A, PRKAR2B, RP2, DHFR2, PEX26, PLA2G4A, FAAP24, AP3M1, HERC4, GYPE, DPY19L1, TBCK, NARS1, MRPS14, MAPK14, EBAG9, DHRS1, C21orf58, SOX5, RO60, MYOC, UBR2, MRPL19, FAM120B, NUP205, PAIP1, USO1, SLC25A46, CDH6, BRWD1, ACVR1, KATNB1, BLTP3A, NHLRC2, NDUFS1, RANBP9, ZNF493, DOP1A, TAF2, PLCL1, HEATR6, TTC34, MCM8, CASD1, BIVM, RAB18, BCKDHB, CLPX, GTF2A1

Column: 10020_2025_1323_MOESM2_ESM.xlsx-Table_S9-Unnamed_9; 10020_2025_1323_MOESM2_ESM.xlsx-Table_S9-Unnamed_10
Genes (33): CORO1A, RPL26, ARHGAP45, GPHRB, JAK3, ZNF579, VPS37B, GZMM, PSME2, NAIP, SAMD11, GNGT2, ARMC5, RALGDS, SEMA3F, NFE2, HAPLN2, BRME1, RPL39, UNC13D, MTHFS, RBKS, GRAMD1B, PFDN6, CARMIL2, ABLIM2, VSIG2, ADAMTS3, CFAP45, CHST11, RASAL3, DERL3, SOX8
